Paper: PMC4740320
Gene lists read by software from the paper's tables and supplementary files (Rummagene). Names were converted to human gene symbols, whatever the organism studied; row order is not kept.

Column: mmc2.docx-0-Unnamed_0
Caption: Supplementary Table 1Primer sequences used for quantitative real-time RT-PCR
Genes (8): CD163, MMP13, MMP2, MMP8, MMP9, S100A4, SPARC, TIMP1
